Paper: PMC9122978
Gene lists read by software from the paper's tables and supplementary files (Rummagene). Names were converted to human gene symbols, whatever the organism studied; row order is not kept.

Column: 41598_2022_Article_12430.nxml--Gene
Caption: relevant genes correlating with osteogenic differentiation, namely osteopontin (OPN), osteocalcin (OCN), and bone morphogenic protein-**2**  Primer pairs used for qPCR. Tyrosine 3-monooxygenase/tryptophan 5-monooxygenase activation protein zeta (YWHAZ; reference gene), secreted phosphoprotein 1/osteopontin (SPP1/OPN), osteocalcin (OCN), bone morphogenic protein-2 (BMP-2), angiopoietin-1 (ANGPT1), vascular endothelial growth factor A (VEGF-A), endothelin 1 (EDN1)YWHAZOPNOCNBMP-2ANGPT1VEGF-AEDN1
Genes (5): ANGPT1, BGLAP, EDN1, SPP1, YWHAZ
